Paper: PMC13627448
Gene lists read by software from the paper's tables and supplementary files (Rummagene). Names were converted to human gene symbols, whatever the organism studied; row order is not kept.

Column: Table_4.XLSX-Sheet1-Unnamed_1
Genes (21): ZXDC, USP15, COL4A2, GUCY1A1, COL4A1, NAPSA, ZNF783, RNF213, FRMPD4, NPC1, MLLT6, LRP1, PDIA4, RPTN, FLG, APOB, NOS3, TCN2, CD163, ANO1, CLCN2
